Paper: PMC12496083
Gene lists read by software from the paper's tables and supplementary files (Rummagene). Names were converted to human gene symbols, whatever the organism studied; row order is not kept.

Column: jitc-13-10-s005.docx-1-T_Cell_Exhaustion_Panel
Genes (23): BCL2, CCR7, CD27, CD28, CD4, CD69, CD8A, EOMES, FOXP3, HAVCR2, HNF1A, ICOS, KIR2DL1, KIR3DL1, KLRC1, KLRG1, KLRK1, NCAM1, PTPRC, SELL, TBX21, TIGIT, TOX
